Paper: PMC10874532
Source: Rummagene, which extracts columns of genes from supplementary tables. Genes are given as human symbols even where the study used another organism, and not in the table's order.

Column: 40104_2023_Article_971.nxml-Table_2-Gene
Genes (5): TAS1R3 SLC7A2 GAPDH TAS1R1 SLC7A1
